Gene lists read by software from the paper's tables and supplementary files (Rummagene). Names were converted to human gene symbols, whatever the organism studied; row order is not kept.

Genes (47): NOP56, ATXN7, CHEK2, ATXN3, XYLT1, DMPK, CBL, NOTCH2NLC, ATXN2, ATXN1, RFC1, STARD7, BEAN1, PMS2, TCF4, TBX1, RUNX2, HOXA13, ATXN10, VWA1, COMP, HTT, ZIC2, FOXL2, CACNA1A, GIPC1, PPP2R2B, PABPN1, TNRC6A, GLS, HOXD13, RAPGEF2, EIF4A3, ATN1, MARCHF6, JPH3, YEATS2, DAB1, CNBP, CTSB, TBP, NIPA1, PKD1, DIP2B, PRNP, PHOX2B, RILPL1
Column: JCLA-38-e25029-s005.pdf-0-Gene

Genes (13): SOX3, G6PD, ARX, FXN, RPGR, PRDM12, DMD, AFF2, FMR1, AR, TAF1, ZIC3, SAMD12
Column: JCLA-38-e25029-s005.pdf-1-LRP12

Paper: PMC10997813
